Paper: PMC8508982
Source: Rummagene, which extracts columns of genes from supplementary tables. Genes are given as human symbols even where the study used another organism, and not in the table's order.

Column: ijms-22-10554.nxml--Immune_Factor
Caption: smooth or immune cells contribute to the initiation, development and progression of endometriosis [65] (**Table 2**)  Cytokines associated with the development of endometriosisTNF-αNF-κBMCP-1IL-1βIL-6IL-10IL-15IL-16IL-17AIL-18IL-27IL-33IL-37
Genes (8): CCL2, IL10, IL15, IL17A, IL18, IL27, IL37, IL6
